Paper: PMC9849977
Gene lists read by software from the paper's tables and supplementary files (Rummagene). Names were converted to human gene symbols, whatever the organism studied; row order is not kept.

Column: mmc1.doc-0-Gene_Symbol
Caption: Twenty-three overlapping genes were identified as potential targets of realgar against NSCLC (Fig. 2B, **Supplementary Table 1**)  Multimedia component 1
Genes (23): CYP3A4, PPIA, SLC6A3, ALB, PPIG, NR3C1, CHRNA3, ABCB1, TNF, MPO, PRKCA, AR, XDH, ACE, IFNG, NOS2, MMP9, GRIN2D, CHRM1, CHRNB4, PPARG, NOS3, DHFR
